Paper: PMC12367932
Gene lists read by software from the paper's tables and supplementary files (Rummagene). Names were converted to human gene symbols, whatever the organism studied; row order is not kept.

Column: 12035_2025_Article_5057.nxml-Table_1-Gene
Genes (5): MFN2 HPRT1 TFAM OPA1 S100B
